Paper: PMC3491390
Gene lists read by software from the paper's tables and supplementary files (Rummagene). Names were converted to human gene symbols, whatever the organism studied; row order is not kept.

Column: gb-2012-13-9-248.pdf-0-Gene; gb-2012-13-9-248.nxml--Gene
Caption: control involving the catalytic enzymes, structural matrix and ion-transport proteins of the melanosome (Figure **1**)  Human pigmentation gene identification and functionTYROCA2TYRP1SLC45A2MC1RASIPPOMCDCTSLC24A5KITLGKITIRF4HBD3SILVTPCN2MITFMYO5ADTNBP1RAB27AATRNLYSTMLPHHPS6TRPM1ADAM17ADAMTS20EGFRCORINOPRM1NRG1eBNC2CTNSEDNRBEDN3
Genes (32): ADAM17, ADAMTS20, ASIP, ATRN, BNC2, CORIN, CTNS, DCT, DTNBP1, EDN3, EDNRB, EGFR, HPS6, IRF4, KIT, KITLG, LYST, MC1R, MITF, MLPH, MYO5A, OCA2, OPRM1, PMEL, POMC, RAB27A, SLC24A5, SLC45A2, TPCN2, TRPM1, TYR, TYRP1
